Paper: PMC9570348
Source: Rummagene, which extracts columns of genes from supplementary tables. Genes are given as human symbols even where the study used another organism, and not in the table's order.

Column: ijms-23-11153.nxml--Gene
Caption: performed to ensure the formation of a single product. Primer sequences are shown in **Table 2**  Details for the primer sequences used in RT-PCR analysis of inflammation- and apoptosis-related genesIL1βTGFβ1TNFαIFNIL10BAXBCL2GAPDH
Genes (5): BAX GAPDH IL10 BCL2 IFNA1
